Paper: PMC2808307
Source: Rummagene, which extracts columns of genes from supplementary tables. Genes are given as human symbols even where the study used another organism, and not in the table's order.

Column: 1471-2350-10-149-S5.XLS-Sheet1-Gene
Caption: 32 unique highly expressed exon junctions in the normal lung sample (see Additional file **5**)  Additional file 532 highly expressed exon junction in normal lung with EJEI difference > 0.1 and their mapped read numbers, EJEI, normalized EJEI and EJEI difference between normal lung and MPM samples  Click here for file
Genes (7): FUNDC2 TTC3 CYFIP1 EMP2 GGT1 TRAPPC5 ACTG2

Column: 1471-2350-10-149-S1.DOC-0-Genea
Caption: concentration of 800 nM in the reaction mixture and are shown in additional file **1**  Additional file 1PCR Primers used to quantify expression levels of candidate exon junctions  Click here for file
Genes (10): EIF3M ACTG2 COL3A1 MRPL51 CYFIP1 C1QC DNAJB11 CDK4 EMP2 TXNRD1

Column: 1471-2350-10-149-S4.XLS-Sheet1-Gene
Caption: exon junctions with EJEI difference bigger than 0.1 were listed examined (see Additional file **4**)  Additional file 476 highly expressed exon junction in MPM with EJEI difference > 0.1 and their mapped read numbers, EJEI, normalized EJEI and EJEI difference between MPM samples and normal lung  Click here for file
Genes (52): PSMA2 NPDC1 COL3A1 TGFBI RAD23A CTSL RBM39 NEDD8 COX6B1 HEBP2 ANKRD36B C1RL TPM1 F11R PSMB8 NNMT LTAP1 HNRNPUL1 TCIRG1 CDK4 SNRPB TXNRD1 COX6C RPS26 PSMD4 RALY EIF4G2 MICOS13 CAST ACTR3 RPS21 UBE2M TYMS SSR2 MUC1 MRPL51 RNF130 HNRNPH1 NDUFS2 EIF3M GTF2I ECH1 PARK7 CCT5 BAG1 IGFBP2 ASS1 NME1 DNAJB11 DRAP1 SNX6 ANXA7

Column: 1471-2350-10-149-S6.XLS-Sheet1-Gene; 1471-2350-10-149.nxml--Unnamed_1
Caption: EJEI difference bigger than 0.1 were listed examined (see Additional file 4). We identified 7**6**  Additional file 6Mapping results for the 10 candidate differentially expressed exon junctions, their exon junction expression index (EJEI), EJEI difference between mesothelioma and normal samples and the RT-PCR results  Click here for file
Genes (9): COL3A1 DNAJB11 EIF3M CYFIP1 CDK4 ACTG2 EMP2 TXNRD1 MRPL51
